Source: Rummagene, which extracts columns of genes from supplementary tables. Genes are given as human symbols even where the study used another organism, and not in the table's order.

Genes (94): CTSK, COL3A1, CYYR1, FEZ1, EFEMP1, MECOM, THRA, MXRA5, ACKR3, MFAP5, EFEMP2, ADH1B, COL1A2, CPED1, F13A1, MMD, RARRES2, EBF3, SORBS1, RNF144A, COL5A1, TIMP2, COL5A2, HSPB2, MT1M, PRRX1, RAB31, HTRA1, THY1, COX7A1, COL1A1, NRP1, COL6A1, NMB, C6, CAVIN3, CCN5, TSPAN4, OLFML2B, COL8A1, FZD4, PLOD2, RNASE1, DACT3, GLT8D2, HDC, SCG2, DPYSL3, SERPINF1, FNDC1, EMP1, TNMD, EPDR1, MRAP, G0S2, STOM, CCDC178, SLC19A3, OAF, COL16A1, AQP1, CYP26B1, ACACB, TUBB6, PPP1R1A, SMOC2, ZCCHC24, CALD1, LAMA4, COL6A2, GYG2, PCOLCE, MSRB3, FLNC, FERMT2, DDR2, MSX1, PLS3, COMP, FAP, PLSCR4, THBS2, COL6A3, S100A4, SPON1, CPXM1, LOX, FILIP1L, OMD, COL12A1, ADM, PRG4, ANGPTL4, CAVIN1
Column: 41598_2020_68141_MOESM8_ESM.xlsx-Sheet1-Supplementary_Table_S7
Caption: between ID1/ID3 high versus low ILC and IDC METABRIC tumors (Fig. 7d, Supplementary Table **S7**)  Supplementary Table S7

Genes (100): ADH1A, ANXA1, CXCL12, OGN, OSR1, ADGRF5, IGFBP7, LPL, CD300LG, JAM2, CYGB, GPX3, PLIN4, PCSK5, AKR1C3, FHL1, CTSG, SERPINE2, HSPB6, DEPP1, CPXM2, FSTL1, GPIHBP1, SRPX, DCN, PDK4, PROS1, CILP, NDN, ANGPTL2, GSN, C11orf96, C1QTNF1, PLIN1, C1S, ID3, FABP5, PLAC9, MMRN1, PCDH18, C1R, CAV2, MFAP4, CLDN5, FBLN2, SFRP2, FAM107A, CALB2, ECM2, LHFPL6, CIDEA, TACC1, DPT, TEK, SPARC, SFRP4, GAS1, LDB2, ELN, PCOLCE2, LEPR, ABCA8, SERPING1, AKR1C2, GNG11, FABP4, LUM, PODN, CIDEC, GEM, ESAM, TAGLN, COL14A1, SOX18, ENPP2, CRISPLD2, CD34, ACKR1, CFH, CD36, EBF1, CCN2, IGFBP6, FBLN1, PGM5, CDH5, ID1, CAV1, FAM110D, CD93, MMP23B, CCDC3, CLEC14A, PDGFRL, SAA1, ALDH1A1, SPARCL1, CD248, FCER1A, CRYAB
Column: 41598_2020_68141_MOESM8_ESM.xlsx-Sheet1-Unnamed_2
Caption: between ID1/ID3 high versus low ILC and IDC METABRIC tumors (Fig. 7d, Supplementary Table **S7**)  Supplementary Table S7

Genes (73): APOD, CCL21, ITM2A, HBA2, SPRY1, APLNR, EPAS1, FOXC1, KIT, EGR1, EMCN, DUSP1, ETS2, MT1X, GIMAP6, PI16, DPYSL2, PLTP, SOCS2, CPA3, SLCO2A1, VTCN1, PPARG, HBB, EGR2, MYH11, IL33, ABI3BP, CFD, HOXA5, SELENOP, PTGDS, SLIT2, SFRP1, IGLL1, MATN2, TCN1, FMO2, FRZB, RGMA, SLC2A3, MEOX1, CCL2, C3, INMT, NR2F1, TF, FOS, FAM162B, CH25H, THBS4, MUCL1, ACTG2, LAMA2, FOSB, CCL19, HSD17B11, SRGN, PECAM1, PLPP3, ECRG4, ZFP36, JCHAIN, COL15A1, TSHZ2, RGCC, SGCE, ARL4A, GIMAP7, NFIB, PLPP1, RGS5, SVEP1
Column: 41598_2020_68141_MOESM8_ESM.xlsx-Sheet1-Unnamed_3
Caption: between ID1/ID3 high versus low ILC and IDC METABRIC tumors (Fig. 7d, Supplementary Table **S7**)  Supplementary Table S7

Genes (10): GADD45G, HOOK1, PTTG1, UBE2C, PDZK1IP1, CENPM, CDC20, MARCKSL1, LAD1, ESRRG
Column: 41598_2020_68141_MOESM8_ESM.xlsx-Sheet1-Unnamed_5
Caption: between ID1/ID3 high versus low ILC and IDC METABRIC tumors (Fig. 7d, Supplementary Table **S7**)  Supplementary Table S7

Genes (325): GNE, FTH1, FCGR2B, HSD11B2, MT-ND3, RGS11, MAPT, RAB6C, SF1, POLR2J3, GPR156, HK2, BCL9, CRTC2, CYB5R3, LRCH4, NR1D1, ATF3, MEF2D, CYP2S1, TAGLN, FOSB, SF3A1, EDC3, SEC63, MT-ND1, HNRNPU, SNED1, HOXC6, CEACAM5, PRPF38B, PLIN5, ID1, RBM43, USP4, NFIX, RAB11B, COL8A1, CELSR1, JUND, UBALD1, SPDYE1, STX4, SPDYE3, TEX14, ECM1, SLC6A9, EIF1, ZRSR2, ADRA2A, WBP2, NAA60, ABCC9, TTLL3, NAV1, PTMS, TVP23C, AHDC1, MIDN, CD44, PABPC1L, ADM2, CENATAC, FA2H, DOCK10, NR4A2, CNOT3, SAFB2, PRAF2, TOB1, ASH2L, CTSD, RASD1, TSC22D2, SLC4A11, ACTMAP, MAML3, BAZ2A, U2AF1, ULK1, MT-ATP6, KLF6, RARA, NRARP, MNT, HMGN5, FAM193A, GDF15, ARHGAP26, GOLGA6L10, SCAF4, ZNF296, SLC16A8, TRA2A, RAVER1, ZNF326, B4GALT1, TOGARAM2, SRRM1, PLXNA3, SEMA6B, PBDC1, CCN1, FMN1, LRRK1, FBRSL1, FOXP4, DOT1L, RAB4B, SLC35C1, EGR1, IFT54, CSAD, TNS4, ABCC12, TTBK1, TESK1, AKR1B15, NOS1AP, CYP4F22, PER1, MT-CYB, GATA4, MAPRE3, SPDYE2, DYNC2I1, KLRD1, HNRNPUL2, BARX2, ZFAND3, HEBP1, KIAA1217, APOD, PAK4, PRCC, CCDC120, PCDHGA4, CAMTA2, PHACTR4, TMEM212, PPP1R10, TRIM22, SPDYE16, DOCK6, CCDC169, MLLT1, F8A1, ANP32B, STX16, APOBEC3F, TBC1D3B, CCR8, C2orf92, PPTC7, PABPC1, CASZ1, MPV17L, POTEI, IRS2, DYSF, GOLGA8A, ZNF385C, BRD3, ZNF414, NR4A1, CREB3L1, ANKRD11, CRTC1, SF3A2, SLC29A3, ADAMTSL5, ZNF750, NPIPA3, PPP1R15A, SLC38A3, AS3MT, KLF15, TFAP2A, HNRNPH3, RHOF, AKT1S1, DNALI1, SKI, ZBTB7A, EPPK1, FNBP4, DNAJC18, KLF4, MT-CO2, MYT1, ATP5F1D, CBFA2T3, TAF3, ARHGDIA, KLF2, NCAPH2, PLEKHN1, TBC1D10C, MT-ATP8, PTP4A1, ANXA2R, OCEL1, WIPF2, LY6G5B, MT-ND6, PPP2R2A, FSIP2, IER2, YJEFN3, ZFR2, C1orf226, MT-ND4L, PLPPR2, FRMD4A, COL1A1, MSRB1, SPATA2, STARD9, CDSN, NCOR2, FBXL16, DTNBP1, TRAPPC1, ARHGAP11B, PNPLA2, PANX2, SLC16A7, RAB13, ID3, BAHCC1, DUSP8, IFITM10, ZC3H13, PODXL, HNRNPA3, EGR3, MT-CO1, PLXNB3, BCL3, EEFSEC, JUN, LRP1, HYPK, TPCN1, FOS, CEACAM19, GOLGA8B, INSM1, ZFPM1, ZNF580, PCBP1, TAF15, FUS, SLC16A13, CEACAM1, SMIM5, SNRNP200, ABCC1, SLC27A1, DUSP1, MAST3, MT-ND4, LZTS3, SAXO2, PRDM5, ZYX, DNTTIP1, NPDC1, NPIPA7, MT-ND2, ZNF628, MARK4, LRFN3, MYO15A, MAP2K5, KLF7, BTG2, RAP1A, KRT15, NDRG2, SF3B4, ATP8B3, CCDC159, GREB1, ANKRD13B, HSPA5, CBX7, IGFBP4, ZC3H11D, DNAH1, CLPTM1, ZFP36, EPN3, NECAB2, AGAP9, ZHX2, CCDC200, ITIH6, LYPD3, MYH11, FAM178B, SORBS3, WHRN, GOLGA6L4, TOP1, ATIC, MYADM, MT-CO3, CHERP, PIP5K1C, TRAPPC3L, CLTCL1, SLCO3A1, RPIA, IL18BP, SRPRA, SETD1A, GATA2, PLIN4, MAP1LC3B, ABTB1, SULT1B1, CHAMP1, PITPNB, SRM
Column: 41598_2020_68141_MOESM4_ESM.xlsx-up-Supplementary_Table_S3
Caption: list of DE genes for the cell line data is available in Supplementary Tables **S3**  Supplementary Table S3

Genes (167): AKR1C2, VEPH1, VPS37D, HES6, ELOB, CASP4, WDCP, PWWP3B, CDK1, ROMO1, SCO2, MTLN, BATF, MCEE, S100A4, RAMP1, ESCO2, CHCHD2, SLC66A3, RBM14-RBM4, DHFR, ENC1, MB21D2, YOD1, HIKESHI, SMIM3, CLP1, BOLA2, SHF, SQOR, AIMP2, H2AC11, ISOC2, SELENOH, IFT25, AKR1C3, LAMB1, RND3, TXNIP, OVOL2, TXNRD1, GTF2E2, H2AZ1, KLHDC7A, NELL2, SOCS3, PGCKA1, SRI, GCHFR, STON1, FBN2, ITGAE, PPP1R3C, DIO1, LDLRAD4, RDH16, TRIB3, RPS19, UGT1A5, TMEM139, FAM169A, MSMB, S100A9, NDUFB5, RABEPK, NDUFB6, VIM, PMEL, RPS3A, TMEM35B, COL12A1, MAP2K6, TMEM126A, DOCK3, KCNK5, TBPL1, TMEM191B, VBP1, H4C11, TRAM1L1, ANXA3, RPS29, SDHD, H3C10, RPL35A, RASGRP1, BIK, H2AC12, WDR83OS, KCNK15, PLEKHF1, H2AC19, MT1X, H3C8, H4C3, RPA3, ATP5PB, RGS2, H4C2, H4C4, ATP5F1A, MSMO1, RAB38, MS4A7, RNF128, H2AC21, SHQ1, WSCD1, MATN3, SERTAD1, H2AC14, MRPL1, GALNT14, CFAP206, DDT, CLIP4, TMEM106C, CMC4, CTSV, DOK7, GPR143, YARS2, ZBED8, PLAAT4, H3C13, BORCS8-MEF2B, TMEM265, H3C12, H3C6, THAP3, PRDX4, SMYD2, H3C1, AMOTL2, CSKMT, JMJD4, SPTSSB, TMSB4X, H2AC4, TNFRSF12A, ALB, AIRIM, ARHGAP18, H4C14, UQCRQ, GPX8, TMEM45B, H3C7, MRPL54, SIVA1, SNRPB, FASTKD2, OTOR, SLC46A3, NDUFS4, TSPAN4, LIPT1, AJUBA, TSPO, NOPCHAP1, DNASE1L2, COL9A2, RDM1, HSD17B7, CGRRF1, H3C3, HILPDA
Column: 41598_2020_68141_MOESM4_ESM.xlsx-down-Supplementary_Table_S3
Caption: list of DE genes for the cell line data is available in Supplementary Tables **S3**  Supplementary Table S3

Genes (1993): CLK1, TMEM106B, DNAJC21, POLD3, RASL11A, CKAP2, PSG9, NXPH3, LEPROT, SYNCRIP, MAPK8IP3, LCMT1, PEX13, SRGAP2C, PHF1, DOC2A, DCAF16, ATG2B, ZNF367, TSC22D1, EREG, ARHGEF16, DAPK2, SLX9, LARP4, DDX19A, CCDC144A, CYP4F8, DARS2, SKA1, TTC14, DAB2, TROAP, TUB, ANO9, ETNK2, CEBPZOS, PRSS8, NLN, NUP98, TTC7A, ATAD2, CDC42EP3, SLC27A3, TIAM1, LRRN3, L1CAM, CDC42BPA, RUNDC3A, CDR2, VEGFA, KDELR2, BRK1, PPT1, TMEM184A, ENHO, ANLN, BAZ2B, KREMEN1, AIFM3, LRRC75B, SH3D19, CAMK2N1, CHMP5, PDE4DIP, ZNF574, ABCC3, YPEL2, RBBP5, CHSY1, CREB3L4, ARHGAP15, ASB13, ARHGEF10, ERLIN1, BRCA1, RERG, CAMLG, BKGD, RFX5, SYAP1, PISD, PCF11, ECD, DPH3, RAD51D, PKD1L1, ZBTB7C, ZMYM4, POGLUT3, STAT6, SKA2, IRF2BP2, SDAD1, HSPBP1, CARS1, ABCG1, CGNL1, KIF15, TMSB4X, BLTP2, DICER1, AREG, CSNK2B, PAK2, HASPIN, ANKRD42, DACH1, NAP1L4, POLR3B, RALY, EIF4EBP2, BUB1, NEXMIF, TUBB, MICALL2, ANTXR2, HMGCS2, NDC80, PGGHG, TMEM109, UBE2J2, SYT7, VKORC1L1, COX20, RMND5A, SLC35G1, PADI3, OBSL1, POLR1B, MBD4, ANKRD13D, STAT2, PSMD7, PCDH1, TRMT44, KCNE4, COX4I1, MMS22L, ITGB5, LHFPL6, KCNK1, RAB11FIP1, SKIL, PDGFA, L3MBTL1, FCHSD1, CDYL2, OAS2, RTEL1, ZNF875, RASL10B, CA8, ANKRD37, PLPP2, H4C5, PPP1R7, STMN3, PLEKHM1, TOP6BL, VKORC1, EXOC7, CCNL2, GJC1, GIT2, LONRF1, ARMCX1, RASA4, NOP16, BAZ1B, ACSS1, ASNS, GMPS, CNOT11, KTN1, ARID5A, UST, RCN1, YEATS2, AMER1, NFIB, TCP11L2, EIF2AK2, FOXRED2, TOR3A, NAA50, MTUS1, USP13, CYP2R1, ARL4D, OPLAH, TIPARP, MAPK15, SUV39H2, LPAR1, STMND1, PCED1A, EME2, TNS1, SPTBN5, HMG20B, TCF3, CENPM, ING4, ATP6V1G1, STK25, NRCAM, TFF1, TCF19, IMP4, TMEM11, ANKZF1, BCAS3, ARPC1A, ZNF724, DYNC2LI1, HS6ST1, SPICE1, CCNL1, RCHY1, ANKRD61, PRKAB2, ANKRD10, TNFRSF25, GRIK4, LIPH, RND3, TSPAN4, GRWD1, TRIM29, CHAF1A, ZNF688, PPM1J, FGD5, PIK3R1, ZNF44, MXD4, MRPL37, RNF19A, GAB2, B4GALNT2, OLR1, SKAP2, UTP20, HGH1, VIPR1, ANKRA2, IL4R, KIF23, AKAP1, PPAN-P2RY11, GALNT6, BHLHE40, NCAPH, HYLS1, LY6E, IL17RC, FAAH, ZNF559-ZNF177, SEC61A1, PSIP1, GRPEL2, ST8SIA6, ARHGEF18, H2BC15, ARFGEF3, ANK3, PLEKHG3, SBDS, CLDN1, H2AZ2, LIFR, KDM5B, LYAR, PHACTR1, VCL, RNASE4, RRP1B, DHRS2, COX5A, KATNAL2, B4GALT5, FAM111B, IGBP1, MAP3K20, MFHAS1, RBM5, SHCBP1, IPO9, SPC24, CDKN2C, C1GALT1, MCM6, DQX1, CCDC24, CAD, PGCKA1, LDHD, GBP1, SRRD, TMEM45B, ZNF37A, MFSD12, TFPI, PPP1R3B, MYB, HPX, RELL1, UBASH3B, CLN6, SLC26A6, NCAPG2, HEG1, THBS3, EGFR, TAGLN, FIBCD1, ELMOD3, CHAF1B, KIF20A, RABEP1, HP1BP3, ATP13A3, SIPA1, IST1, PRPS1, TPK1, BSDC1, G3BP1, PSMF1, ZBTB20, RSPH3, PKMYT1, NOP56, IRAK4, IFITM10, SWAP70, DHFR, SLC16A3, DHCR7, LIMA1, ACKR2, NBL1, NEDD9, SPAG5, PTPRJ, CMSS1, SLC23A2, ZNF850, TXLNG, EOLA2, MTMR1, SRPK1, MLPH, MXI1, DCBLD2, DSCAML1, THBS1, MYO15A, PCDH9, TGFA, DDX21, TUBB4B, MACIR, SRGAP2, NOCT, SGK3, AP4M1, FERMT1, SHTN1, TIGAR, CAST, MREG, PLAA, SLC38A1, TMEM267, PEG10, SPECC1, CFAP70, APBB3, PLCB1, TIMM10, SEC14L2, SERHL2, SLC2A13, HLA-E, ALDH7A1, HEATR1, RBM38, EFNA5, SAMD4A, SULF1, ATP2B1, SUPT16H, ABCA1, POC1A, ZDHHC17, HJURP, GTF2IRD2B, PGRMC2, SLC12A9, DIP2B, PLIN5, SPTLC2, MAFF, PSAT1, TP53INP1, PIH1D1, YWHAQ, PDZRN3, ATXN1, LPCAT1, RUSC2, HERC4, FGFR2, PGAP2, AMD1, ANKRD36B, IGDCC3, DYNLL1, ERBB2, ARPC5L, PAICS, CXCL16, CSNK1E, PRDM4, SPC25, COTL1, CDC20, SLC40A1, ADAM32, SEMA6B, ZNF10, PLEKHH1, IMMT, HCAR1, H3C11, UNC119B, KYNU, CDK17, OSBPL10, SLC19A2, LAMB1, BNIP3L, IFT25, ENC1, KIFC2, CFL2, ST6GAL1, PRKDC, NFATC4, CDC25A, USP24, KMO, YARS1, POLD4, RAPGEF3, TJP2, MRM2, PLK1, UFL1, TMEM65, TFF3, RNFT2, UNG, WTAP, PLXND1, LUC7L2, DCTN3, LRRC14, NT5DC2, FAM156A, GBF1, MOAP1, S100A10, GAA, IRAK1, SCIN, DLX3, MPHOSPH6, ZNF692, CEP164, C12orf43, SLC11A2, PKD1, ALG1, JADE1, PA2G4, ERP44, PHLPP2, FLNA, RET, DNAJC11, LNX2, RRM2, H4C8, E2F7, TPX2, GTSE1, ZWILCH, MXRA8, FRMD3, BET1, WSB1, DOK4, PTPN14, DDX6, E2F2, ARHGAP11A, WDR5, LETM2, ERO1B, STK32B, MCM3, STXBP3, ACTR3C, BRCA2, PAQR6, MR1, PAPOLA, TMEM67, CHDH, POLR1A, NANP, BMAL2, ZBTB38, DGKQ, HLF, ADGRV1, POLR3K, CCDC183, SHMT1, GOLGA7B, ERVW-1, CCDC170, KCNMA1, MARCHF6, MICAL1, NPEPPS, MID1, FBXO8, RTN4IP1, CATSPERB, WWC1, TBL1X, PRRG2, INCENP, PCP4, ZBTB37, SLC35D2, LUZP1, ERCC6L, PTPN21, CDC25B, CAB39L, ASXL1, MCU, RPS6KA4, SOX4, ESYT1, TRIP10, TAF5L, EIF5A, BDH2, JDP2, FBXL17, TC2N, ATG16L2, LRIG3, KIF12, JPH1, SEMA7A, USP48, CORO2A, GASK1B, KIRREL1, CDK2, AOPEP, KHNYN, RORC, CARD14, CKAP5, SCRN2, TBX2, INTS7, ZNF655, ARPC2, RPS26, TCOF1, AHCY, KLHL42, ZNF862, CARMIL1, RRP1, PSTPIP2, RSRP1, CASD1, PTGER3, MANEAL, UTRN, CCDC137, NFATC3, BCL2L1, ABI1, TNRC6A, B3GNT2, L3MBTL3, S100P, GCSH, TMEM231, TUBA1C, FSIP1, SPATA20, SLC25A29, CCDC85A, HSPH1, BNIP3, PTGES, SNRPD1, HNRNPK, ZNF396, IGFBP2, GALNT7, SYTL4, XRCC2, BBS2, FBXO5, KIAA1549, AMOTL1, SLC2A10, ABCA5, CYLD, FAM110C, PMEPA1, HNRNPR, FOSB, NSUN2, ZFP14, EBLN2, ABCC12, ELMO3, TBC1D30, KLHDC9, CDK4, SPRY4, XBP1, BRI3, SEMA6C, PSMD12, ALYREF, FGFR1, PDS5B, TIMM8A, N4BP3, EPHA1, TMEM131L, CXXC5, TRPV6, POLR2J3, CTSF, ORAI1, DCAF10, WIPI1, SATB1, MCF2L, RAB8A, MAFG, TPM3, DDX27, LRP4, CHKA, FNTB, ABCA12, NBPF20, COL7A1, RASSF5, P4HA1, CDCA5, JAGN1, RTN3, COX19, USP1, CASZ1, PGR, FBXO15, ASAP1, LIMK2, CSE1L, LITAF, DENND5B, LARS2, HMGCS1, NAA15, DOK7, TMEM214, ATP13A2, PLEKHD1, LDLRAD3, IMPDH1, APOBEC3B, STMN1, KIFC1, IQGAP3, CKAP2L, ACTB, STARD10, FKBP3, NOP58, ZDHHC11, MDGA1, DIO1, ATP11B, NUP153, CACNA1H, CTSO, PPP1CC, SGSM2, RIPOR3, SRPK3, ZNF398, PPP1CB, RACGAP1, RAB37, FRYL, FOS, AHCTF1, ITGA10, MYO1C, NAMPT, FADS1, PHACTR2, CCNG2, CHST14, NPIPB15, PARP14, PLPBP, TPSG1, WDR5B, SLC16A1, SMPD4, MIPOL1, CLN3, SURF2, DYNC2H1, NMT1, CYFIP2, LAD1, NR1D2, SMC4, EDEM3, ZBTB1, TESK2, RND1, OTULIN, GRHPR, PCGF5, HOXB7, MEGF6, CLDN7, H2AC16, RCAN1, CCDC85C, H2AJ, ZNF799, DGKH, SLC19A1, FBXL18, GLUD1, COL4A5, ZNF101, CTNNBL1, STAT1, IGSF5, CLSPN, MTHFD1, PDXK, LRRC59, ZNF680, ATOSA, C2orf72, PLXNA1, PPP2R5D, DPAGT1, POLA1, HOXC13, NDUFAF2, EOLA1, COX10, WDR4, KIF11, H2BC14, PRR15, SELENBP1, COPS9, GSPT1, CENPW, SGSM3, TSNARE1, CCDC80, ICA1, GLIS2, LLGL2, HFE, ARL8B, NKTR, SFI1, RHOF, LGALS8, STS, CHORDC1, BFSP1, TEX261, SKA3, NHERF1, SPSB1, DNAJC22, JUNB, RAB11FIP4, FAM174A, UPF1, ACOT7, CCNB2, SPATS2L, SCART1, KRABD4, PCGF3, UPF2, DUT, SIDT1, FUT9, RAD18, SYTL2, JAK2, EFTUD2, ARHGEF17, LCA5, EGR3, ZSWIM8, IKBKB, KNL1, CCDC126, ATF5, KIF5C, RAD1, DCBLD1, RAB1B, SPEF2, ALDH3B1, TCF4, MFN2, KNOP1, NOL9, IFT80, USP39, PPM1K, CMYA5, KRT80, RUMY2, CENPA, EPB41L4A, ARPIN, ARHGAP21, TOP2A, LHX4, AFDN, MAN2C1, RHOD, VMAC, BCCIP, SH3GLB2, IP6K2, CDON, TFRC, PRR11, CUL4B, CIDEB, BBIP1, PPM1A, ARFRP1, CTPS1, PARD6B, MATN3, MYBBP1A, FAT2, FREM2, CATSPER2, DTL, DIAPH3, SLC4A8, ATP6V1B2, SF3A3, ITGA2, CDT1, JMJD7-PLA2G4B, SNRPD3, TSR1, KIF20B, RFC2, PSMD2, ULK3, H3C4, PPIF, PNPLA7, FGF13, KPNA4, RALA, ERBB3, IL20RA, HEXD, HSPB8, POLDIP2, EXD3, SLC2A1, STARD13, CALM3, FADS3, POLR2L, PAN2, ATP5PO, RPS2, GINS1, FJX1, TTLL3, L3HYPDH, GCC2, ALDH5A1, PSMC3IP, DAG1, ASB3, C1RL, TBC1D10B, DSP, ANO6, SRMS, TSNAX, RALGDS, CLSTN2, DDX17, KCNF1, ADAMTS15, TMC4, SHF, ERMP1, MZB1, JMY, ELL3, CDCA7L, DDX1, IDH3A, SHPRH, ITGB1BP1, FGFR3, EFHC1, CLK4, CNN3, KRT15, DNAJC18, NBPF10, FOXM1, NOD2, RBM24, PRMT5, MYO1B, SIGMAR1, BMF, FMC1-LUC7L2, NCKAP5L, TIMM23, OSBPL5, MTMR11, RPP38, RADIL, DUSP4, LYPD6B, SMARCD1, ANKRD36, UHRF1, PIP, TENT5B, CXCR4, RANBP3L, HHAT, PSMD11, SLC25A48, NOLC1, ECI1, GALNT10, ARFIP2, RNF114, PGP, RHPN1, MRPS6, SNAPC3, SMARCD2, ACY1, ACTG1, NRBP2, CHRD, KLC4, SLC12A4, GEMIN4, NINJ1, CCDC97, PDSS1, ZNF135, SLC48A1, ZNF395, ROCK1, ZNF684, MBNL2, TENM3, TLN1, RAB35, ZBTB22, FXYD5, ILRUN, ZNF736, SCPEP1, CRELD1, SMAP2, CRY1, MFSD2A, LPAR6, SAAL1, PKP2, SPRYD4, HBP1, TM4SF1, ABCC6, GEMIN5, GALC, SAMD11, ODC1, ORAI3, DNAJB5, HOMEZ, ALDH3B2, NBPF1, ZNF24, MEGF9, NUP205, ZYG11A, CDH1, EPRS1, PWP2, SSTR2, RAD51, STXBP5L, TOMM40, RGL2, ERAL1, NUP50, NACC2, GPR63, CBX5, LMBRD2, PREX1, WDR1, MCM2, CALCR, FGFRL1, STC1, KCNH7, FBXL8, CA12, FMO5, ADPRH, BACE2, CDKN1A, GOSR2, MAP3K14, HMGB2, OSBPL7, FAM20C, SEC31B, DNAJB1, TCTN3, PDLIM3, IGSF8, LFNG, PARL, SERTAD2, RAB19, GMDS, PPARGC1B, AREL1, KLHDC2, PXN, NCAPG, SFMBT2, CAPN2, PRAF2, SLC7A6, PRCP, TOR1AIP2, DHCR24, SLC1A5, KPNA2, RAB40B, MIA2, TTC13, CDKN3, CALCOCO1, SASH1, ZMYM2, PDCD11, UNC13D, SNRPC, MCM10, ADK, TMEM154, EEIG2, IFT70A, PKP4, PTPRU, RNF144B, MCM8, PPP3CA, TMEM238, ARHGEF39, NBPF8, PPME1, TUBB2A, ELF4, ZDHHC12, CHST1, MLF2, CDCA2, RIF1, GOLGA8A, CLCN7, BMS1, EIF4G2, CD276, ZNF587, SLC5A6, KPNB1, PABPC1L, PIK3C3, TMED8, H2AX, HADHA, CCDC78, PAWR, ALKBH8, CIT, SGO2, TIGD2, LCP1, SLC7A6OS, RMI2, MND1, RASL11B, LSM12, APEX2, SSRP1, NDUFA8, KLHDC7A, UXS1, NUP160, AZGP1, SLC26A2, TUBB3, POTEI, ARSB, GTF2IRD2, PCMTD2, RNF145, FEN1, TRIM28, AUNIP, ADCY6, NDRG1, ZNF160, DUSP3, TGM1, CNN2, CCNA2, ATXN10, GTF3C1, TSKU, PFN2, TP53BP2, PSME3, COQ8A, ZFAND5, FAM169A, MYL5, ZNF493, TFAP2C, GOLGA8B, POLR2J2, KIF1C, ADAMTS4, SAT1, LTB4R, TPBG, TIMCC, ZBTB24, TRAM2, NCAPD3, ADCY3, SGO1, CTSZ, DCP2, MYL9, NRM, LRRC42, TBC1D8, DEGS1, FAT1, AP3M1, NNT, CEP63, PARVA, FUBP1, UBE2Q1, DSCC1, BUB1B, GUF1, ZNF554, SH2D4A, EXPH5, IL6R, BNIPL, INSR, SULT1A1, GLDC, GPR37L1, TEAD1, MMP17, AMMECR1, SNX18, SNX21, EPHA4, GNA11, CPPED1, DGAT1, SEPTIN11, CAPZA1, MTHFD1L, E4F1, SLC4A7, LRRC56, ENOSF1, COL9A2, CCN1, XPO6, TNFRSF11A, DDAH1, GMNN, CERS6, IRS1, LRRC20, HIRIP3, CDC7, CDCA8, MB21D2, STK4, PTGER4, GINS4, PPARGC1A, TCF25, MAGI3, NMNAT1, IL1R1, DDIT4, CBX1, ST6GALNAC6, FOXO3, FKBP1A, HOXC9, HEXA, IQGAP1, ZNF350, GRAMD2A, EGR1, RIOX1, ALDH1B1, NOL10, GJA1, DENND2B, ARHGAP19, GPX8, ID3, ATXN3, TNS3, BCAR3, KIFBP, MAP2K3, TSLIG3A, TMEM229B, PLOD2, CCL28, TRIM4, ARMC7, PDLIM5, PDPR, FAM227A, MAGED2, SLC43A3, ATP8A1, TAX1BP3, DCLRE1B, CCDC86, DNAJC2, HDAC11, OSMR, SRRM3, LMNB2, HAT1, SMIM14, LRRN1, ST6GALNAC2, RAPGEF1, REXO4, SPDL1, ZNF250, PFAS, PHF20, CCDC34, BICDL2, PPP2R5E, NOXA1, MAP4, CBLN2, CMC2, ZNF83, CCDC57, PBXIP1, EFEMP1, EIF4B, VTCN1, HES1, CPD, PTBP1, FANCI, SLC27A1, FGFR4, ITGB6, MST1, BCL6, MUL1, CDC42EP1, H2AC8, PLK4, ZNF224, GPR160, AJUBA, PIK3IP1, NKAIN1, LONP2, EGLN3, ALKBH1, NCAM2, CRAT, ASPM, TMEM8B, SMPDL3A, SLC6A14, SIX1, VTI1B, ACCS, HNRNPU, CCNDBP1, PXK, EIF4H, MIEF1, CITED1, SLC25A16, NBPF14, NOB1, VAV3, RAB26, OBI1, OSGIN1, CDKL5, POLD2, MGA, LAMC1, GLA, CEP55, MOSMO, C1orf198, ABCC11, EML6, NUP62, SYCP2, NFYC, ARSG, DGKA, STIL, C1QTNF6, RAD21, ERBB4, THSD4, KDM3A, LIG1, PTGES2, C17orf58, ALG3, AURKB, UBA5, INO80C, PTCD2, LNX1, RAB31, PHETA1, ECHDC2, DST, FCSK, NEBL, MLLT3, TUBGCP6, IL6ST, DCDC2, TYMS, KPNA3, FAM8A1, FAM107B, HCFC1R1, TCEA2, BORA, UVSSA, ZNF552, WDR45, RAI14, ALDH2, CERS4, PRODH, SNX8, CASP2, GPR137B, ANKS1B, LATS2, HNRNPAB, TCAF2, PVR, CDC42EP4, SKP2, DDR1, EPB41L2, IER3, GNAQ, EPHB4, KLHL35, SLC39A10, TPRN, TRAK2, SPRY2, ERVMER34-1, SNX25, PITX1, LRRC31, SGCB, NDE1, PURB, ACER3, PIERCE2, OLFM1, WWTR1, ZBTB16, TTC3, TNPO3, OSBPL2, CDS1, KLF4, COL12A1, GGT5, EFNB2, HACD2, PARP9, MAK16, FAM193B, ISG20L2, ADAR, ZNF610, MAPKAPK3, NR4A1, FZD7, DNAAF9, TRAF2, TGFBR3, MOCS2, EXO1, USP31, ENTPD7, CDK5RAP2, ACTA2, TMC6, NAA20, HCCS, CACNG4, ZNF185, PPFIA4, TEAD4, FMOD, EIF4A2, RDH16, ZBTB7B, AKR7A3, FLII, SNU13, BOD1, MOB3B, KCNJ11, ENTPD8, PTPN13, XPO1, ACADVL, RCC2, TRIP13, UGCG, ANKRD36C, INHBB, STC2, SNX10, KRT8, CLCN4, ING1, NUCKS1, GLRX, FLNB, PNO1, PPP2CB, VDR, POLM, GREP1, RFWD3, WNT9A, NEDD4L, SYT15, AKAP5, SERPINI1, NR4A2, DNMBP, MKNK2, IPO5, MAPRE1, CUL7, TMEM132A, AACS, AQP3, SLC2A11, RBBP8, NUP188, TTC39B, CIAO3, C1orf115, BTBD8, UBE2L3, FOLR1, ATAD5, DHX58, SOX13, CERS2, CLPTM1L, DTX3, CORO1C, TM4SF18, CCDC15, AMOTL2, SLC35F6, SPOCD1, MAP3K1, CRTAP, SYNPO, TIMM44, ZNF618, KIF13B, DEPDC1B, CAVIN1, TRMT6, MRNIP, POLR2D, VHL, APBB2, IVL, SMC2, ESPL1, DUSP6, XAGE2, KRT18, SLC25A53, ABHD18, EI24, GYG2, WDHD1, MIB2, MAN1A1, TIPE1, UBP1, DNAAF3, GNL3L, ELF5, EHD1, CENPF, YWHAZ, KDM4A, TK1, SPATA6, CD24, TPM1, SLC16A8, PNRC1, ZFP36L2, TARS1, CLOCK, NTN4, BLTP3A, MTFR2, PAIP2B, SYDE2, PLXDC2, HMGCR, RPS6KA5, MINDY2, JARID2, CRCP, ST3GAL1, RNASEH2A, TEX14, AIDA, ZNF737, CDKN2B, PCSK4, TSC22D3, GFOD1, MC1R, BYSL, EGF, PLEKHG5, UBL3, UBE2C, TBCE, PRLR, ZNF627, TNFSF10, SYBU, RAB20, PPP1R3C, TGFB2, PFKFB4, COQ3, CFAP44, SRSF10, NR5A2, RBM11, NEIL1, KIF4A, KLRG2, HSF4, TARBP1, MRPS2, PDE3B, PCDH7, INTU, SERINC1, GALNT5, RPAP3, KIFC3, SECISBP2L, RBM28, ZNF532, B4GALNT4, ID2, SMG9, PSRC1, CCZ1, KLC1, NCLN, ZFAND6, GATAD2A, GRB7, HR, CLBA1, NCS1, VEPH1, PGBD2, DUSP5, MRPL15, CD99L2, HMCN1, SLC16A6, MDM2, HIP1R, TNFRSF12A, FZD3, AHNAK2, CDK16, ZNF558, PHYKPL, NCOA2, DSTN, ORC5, EPB41L3, ABLIM3, LGALS3, MCC, TRA2B, USP43, NOP2, BCLAF1, DHX36, TFDP1, ANGPTL4, PPRC1, NDUFS6, YWHAH, UPK3B, DCTPP1, MAP2, ITPR1, AAR2, RHOBTB1, ELAVL1, ZNF713, POMT1, MYLK4, HSPD1, RALGAPA1, NBEAL1, SPAG4, QSOX1, DSC2, ZWINT, XPO7, PIGBOS1, OTOR, LAMTOR3, CNOT1, ABRAXAS2, MAP3K12, CAPG, NADSYN1, THRB, TEAD2, NDC1, POLR1G, ZDHHC9, MESD, CDH3, SUSD3, NAPB, GNMT, RAB1A, MYBL2, PIGW, PLA2G6, EXOC1, BAMBI, LSM7, FARSB, PHTF2, RDX, MGLL, MCM4, PPIC, CRKL, CELF1, ADAM8, ZNF473, TLCD1, CEP78, SRARP, PHLDB1, LMX1B, H2BC12L, CS, PLEKHG4B, TTC12, S1PR3, RCC1, MAL2, GGT1, SREBF1, ZNRF1, TMEM121B, ARL3, NECAB3, WFS1, NT5C2, GTF3C4, UBE2M, DISP3, RUMY1, CPT1B, SCARB1, NCAPD2, SPTSSB, PCMTD1, CCDC117, EEA1, CCDC125, GPRC5C, CITED4, TCIRG1, PRPSAP1, EPCAM, ABCF1, SYPL1, CDC42SE1, LRATD2, ACACA, TNFSF15, DNMT1, CRIM1, CENPO, UCK2, PRSS12, IER5L, URB2, KDM7A, RPP21, UTP4, TMEM139, DGKD, THRSP, ZNF277, CYB5R2, PIM3, LYPD6, NELFA, AVIL, DUSP10, C20orf204, TASOR, GLYR1, EIF2S3B, RFC3, TRAP1, ARHGEF6, LRP11, SULT1A4, ZNF829, XPO5, METRNL, DDX39A, FBL, N4BP2L2, KIF13A, CAPN13, IPO11, TUBG1, EML4, ARHGAP29, EML3, PICK1, PLCE1, CXADR, ARPP19, MYO15B, POLA2, GOT2, MAP6D1, NPR3, VANGL1, LGI2, LRP6, TCERG1, UBE2S, NEMP1, YBX1, OLFML3, MGP, RNF170, KLF9, PHF19, GLUL, AR, RASAL2, TBC1D2, RNF152, TBCK, PARP4, ARHGEF10L, SERPINH1, TSPAN12, FBXO6, LCA5L, SPTBN1, NPHP3, TMEM243, MELK, ANXA1, NAALADL2, OAS3, TRIM24, POLR2E, ENO1, ERCC5, USP2, RMND1, ZNF75D, SERPINA10, CDK2AP1, NMNAT3, HAUS6, PGAP3, HSD17B1, XKR7, RADX, PSMB2, TAGLN2, IRS2, EPS8L2, DRC4, ELAPOR1, TNNI1, TMEM87A, UQCC1, ID1, ROCK2, AMDHD2, TUBB6, AGR2, STT3A, C3orf70, ZNF276, NRIP1, RTL10, SLC35C1, LGR4, LGALSL, GRAMD4, MAPRE2, MYBL1, CHRNA5, PLCD3, SAMM50, PYGL, ATAD3B, DEPTOR, SNRPA, ZNF251, VASN, MED23, CKB, NSD2, CECR2, MICB, MSTO1, CENPE, KHDC4, KLHL24, RABL2A, ZNF91, PTPN11, ANXA3, STAT5A, ESR1, REPS2, SCRN1, KHK, DNAH5, ATP1B3, NEK10, CNIH1, DGKZ, FOSL2, POLR3E, WDR90, LDLRAD4, ARSD, TKT, DAZAP1, CDK6, CIP2A, PPP2R1B, PRKAR2A, TMEM63B, SEPHS1, EHF, TSPAN31, GZF1, LMNB1, RBM42, HECTD2, KCNK5, ARHGEF28, SMARCD3, NFKBIB, MIS18A, TCF7L1, SLC66A3, LAS1L, RAB30, SERPINA6, GPATCH2L, RPS3, SPDEF, PTGFRN, MORC4
Column: 41598_2020_68141_MOESM6_ESM.xlsx-significant-Supplementary_Table_S5
Caption: RNA genes in the two culture conditions (Fig. 5b, Supplementary Fig. S9a, Supplementary Tables S2–**S5**)  Supplementary Table S5

Paper: PMC7359337 (part 1 of 3)
